Paper: PMC6343854
Source: Rummagene, which extracts columns of genes from supplementary tables. Genes are given as human symbols even where the study used another organism, and not in the table's order.

Column: v1.xml-Table_2-Gene_ID
Genes (20): ANXA3, CACNA1E, CR1, CREB5, DYSF, ENTPD1, GK, GYG1, LIMK2, MAPK14, NAIP, OSM, PFKFB3, PGLYRP1, PHTF1, RAB20, SIPA1L2, SOCS3, SRPK1, WDFY3
